Paper: PMC7520305
Source: Rummagene, which extracts columns of genes from supplementary tables. Genes are given as human symbols even where the study used another organism, and not in the table's order.

Column: JCMM-24-10027-s003.docx-0-ABAT
Caption: shown in Table 2. The predicted target genes of miR‐27a‐5p were presented in Table **S2**  Table S2  Click here for additional data file
Genes (94): ACVR2B AFF2 AMOT APBB3 ARF6 ARPP19 ATG9A AZIN1 BICD2 BRPF3 CACNA2D2 CAVIN3 CCS CDK5 CHERP CNOT1 COMMD9 CSNK1G1 DAZAP2 DDX3Y DLGAP2 DNALI1 DYRK2 EIF5B EP400 ERP44 FAM107B FBXL18 FCRL1 FOXO1 GABRA4 GLI3 GPR173 GRSF1 HECW2 HOXB7 IFFO2 IP6K1 JPH2 KCTD12 KIF1B KREMEN1 LHX8 LRAT MACF1 MAPT MDGA2 MELK MRTFB MYO6 NCAM1 NFAM1 NKIRAS1 NRIP3 NSD2 PADI2 PCDH20 PCDHA8 PDE4DIP PIGK PPME1 PRKN PSMA1 PTPRT RABGAP1 RASL12 RCBTB1 RPS6KA3 RYBP SDK2 SESTD1 SHISA9 SLC35B4 SMAD4 SOD2 SPICE1 SRSF10 STK26 STOML1 TACC1 TCERG1L THSD4 TMEM158 TMEM266 TP53INP2 TSPAN6 UBE2W USP9X VPS13B ZBTB10 ZDHHC17 ZMAT1 ZNF366 ZNF704

Column: JCMM-24-10027-s003.docx-0-ABCA1
Caption: shown in Table 2. The predicted target genes of miR‐27a‐5p were presented in Table **S2**  Table S2  Click here for additional data file
Genes (92): ADAM19 ANK3 APEX1 ARFGEF1 ARRDC3 ATM BACE1 BMF BRWD1 C1QL3 CALML4 CD1C CDK6 CHM CNOT7 COPS7B CSNK1G3 DAZL DDX6 DMBX1 DNM3 EBAG9 ELAVL1 EPB41 ESYT2 FBXL4 FGD6 FOXP1 GALNT3 GLRA3 GPR180 GSPT1 HES1 HP1BP3 IGF2BP3 IPO9 KALRN KDM3B KIF21B L2HGDH LHX9 LRP8 MAN1A2 MDN1 MEOX2 MLLT10 MTF1 MYPN NCKAP1 NFASC NMNAT2 NRP2 PAF1 PARM1 PCDHA1 PCDHA9 PDE5A PIK3CG PPP1R12B PRKG1 PSME1 PURA RAD23B RASSF2 RELN RND2 RPS6KA5 RYK SEC22A SF3A1 SHKBP1 SIRAL1 SLC35F1 SMAP1 SPIN1 SS18L1 STON1 TAL1 TEAD1 TIPARP TMEM181 TPM3 TSSK1B UBE2Z UTRN VPS26A WNK3 ZBTB24 ZDHHC18 ZMIZ1 ZNF384 ZNF800

Column: JCMM-24-10027-s003.docx-0-abcb10
Caption: shown in Table 2. The predicted target genes of miR‐27a‐5p were presented in Table **S2**  Table S2  Click here for additional data file
Genes (95): ADAM9 AGPAT4 ANKFY1 APEX2 ARFGEF2 ARX ATP11C BACH2 BICRAL BMI1 BSDC1 C22orf23 CALN1 CD1D CEACAM1 CHSY1 CNR1 CPNE8 CTBP2 DCAF4 DENND4C DMD DNPEP EDEM3 EEF1AKMT2 ELFN2 EPB41L5 ETV1 FAM120A FBXL7 FGFR2 FOXP4 GALNT6 GPR6 GTPBP1 HFM1 HRH1 IGFBP5 IPPK ITPRID2 KANK1 KDM5A KIF3B LAMA4 LIFR LRRC7 MASP1 ME3 MLLT3 MTHFR NAALADL2 NCOA1 NFAT5 NNT NT5C2 PAG1 PARVA PCDHA11 PCGF3 PDE8A PJA2 PMEPA1 PPP2R2A PRKG2 PTBP2 PXMP4 RAD50 RASSF5 REPS2 RNF14 RRP1B SALL3 SEMA5A SF3A3 SKP1 SLC40A1 SMARCA1 SORBS2 SPPL3 STRBP TANC1 TENM1 TJP2 TMEM242 TRAM2 TTBK2 UBE3C UVRAG VSNL1 WNT4 ZBTB37 ZDHHC3 ZMPSTE24 ZNF410 ZRANB3

Column: JCMM-24-10027-s003.docx-0-ABCC4
Caption: shown in Table 2. The predicted target genes of miR‐27a‐5p were presented in Table **S2**  Table S2  Click here for additional data file
Genes (95): ADAMTS17 AK2 AKAP19 ANKRD13C ARHGAP28 ASB14 ATP2B1 BAIAP2 BMPR1A BTBD7 CAMTA1 CD59 CELF2 CHTF8 CNTN3 CREB3L2 CTCF DCAF5 DENND2B DEPDC1 DMGDH DPP10 EDF1 ELL2 EPHB2 ETV6 FAM120C FBXO11 FKBP1A FRA10AC1 GAPVD1 GMEB2 GPR68 H3-3B HGS HS2ST1 IHH IREB2 KATNBL1 KDM5C KLHL28 LARP1 LIMD2 LSM12 MAP1B MAX MECP2 METTL13 MLLT6 MTMR3 NADK NCOA2 NFE2L1 NOTCH1 NT5E PAIP2 PATZ1 PCDHA12 PCM1 PDGFA PKN2 PNRC2 PPP4R1 PRLR PTCH2 QKI RALGAPB RBBP6 RFK RNF144A RS1 SAMD12 SEMA6A SGTA SLC12A6 SLC44A1 SMG5 SORCS1 SPTLC2 STRN4 TAOK1 TET1 TLE4 TMEM33 TRAPPC8 TTC14 UBXN6 VAMP1 VTI1A WT1 ZBTB39 ZDHHC9 ZMYM1 ZNF436 ZZZ3

Column: JCMM-24-10027-s003.docx-0-ABCF2
Caption: shown in Table 2. The predicted target genes of miR‐27a‐5p were presented in Table **S2**  Table S2  Click here for additional data file
Genes (95): ADAMTS5 AK9 ANKRD44 APLNR ARHGAP5 ASB15 ATP2B2 BCAS3 BMS1 BTF3 CASP8 CDC14B CELSR3 CHURC1 CNTN4 CREB5 CTDSP2 DCAF7 DENND2B DERL2 DMXL1 DPY19L2 EDNRB ELMO1 ERBB3 EVL FAM135A FBXO28 FLI1 FSD2 GATAD2B GNA12 GPRC5B HAPLN1 HIVEP3 HS6ST3 IL1R1 ITCH KCMF1 KHDRBS1 KLHL29 LARP4 LIN28B LTBP1 MAP2K2 MBD2 MED1 METTL8 MMAB MTPN NALCN NEGR1 NFIB NOTCH2 NUFIP2 PAK1 PAWR PCDHA2 PCMTD1 PELI1 PKP4 POLR1D PPP4R4 PRPF19 PTCHD1 QRICH1 RALGPS1 RBM15 RFX3 RNF150 RSBN1 SAP18 SEMA6D SGTA SLC12A6 SLC44A1 SMG5 SORCS1 SPTLC2 STRN4 TAOK1 TET1 TLE4 TMEM33 TRAPPC8 TTC14 UBXN6 VAMP1 VTI1A WT1 ZBTB39 ZDHHC9 ZMYM1 ZNF436 ZZZ3

Column: JCMM-24-10027-s003.docx-0-ABCG1
Caption: shown in Table 2. The predicted target genes of miR‐27a‐5p were presented in Table **S2**  Table S2  Click here for additional data file
Genes (92): ADAMTS6 AKR7A2 ANKRD52 APOO ARID1A ASB6 ATP2B4 BCAT1 BNC2 BTG1 C6orf120 CCDC6 CDC42 CENPP CKAP5 COBLL1 CREBBP CTNNA3 DCP1A DGCR2 DNAJA2 DPYD EGR3 ELMOD1 ERBB4 EXOC4 FAM222B FBXO33 FLRT3 FSTL4 GBF1 GNA13 GRB2 HAUS3 HK1 HSDL2 IL2 ITGA11 KCNAB2 KLHL3 LCOR LIX1 LUZP1 MAP3K7 MATCAP2 MBNL3 MED12L MFAP1 MOB3A NAMPT NEO1 NFIC NOVA1 NUP133 PAK3 PAX6 PCDHA3 PCNP PER2 PLAGL2 PPP6C PRPS1 PTP4A2 R3HDM1 RANBP6 RBM24 RGMA RNF152 RSPO2 SCAMP1 SERBP1 SGTB SLC1A2 SLC4A4 SMG7 SOSTDC1 SPTLC3 ST8SIA1 STXBP4 TASP1 TFCP2 TLK2 TMEM39B TRIM24 UNC13C VANGL1 WAC XPO4 ZBTB4 ZEB1 ZMYM2 ZNF512B

Column: JCMM-24-10027-s003.docx-0-ABCG1_1
Caption: shown in Table 2. The predicted target genes of miR‐27a‐5p were presented in Table **S2**  Table S2  Click here for additional data file
Genes (92): ADAMTS6 AKR7A2 ANKRD52 APOO ARID1A ASB6 ATP2B4 BCAT1 BNC2 BTG1 C6orf120 CCDC6 CDC42 CENPP CKAP5 COBLL1 CREBBP CTNNA3 DCP1A DGCR2 DNAJA2 DPYD EGR3 ELMOD1 ERBB4 EXOC4 FAM222B FBXO33 FLRT3 FSTL4 GBF1 GNA13 GRB2 HAUS3 HK1 HSDL2 IL2 ITGA11 KCNAB2 KLHL3 LCOR LIX1 LUZP1 MAP3K7 MATCAP2 MBNL3 MED12L MFAP1 MOB3A NAMPT NEO1 NFIC NOVA1 NUP133 PAK3 PAX6 PCDHA3 PCNP PER2 PLAGL2 PPP6C PRPS1 PTP4A2 R3HDM1 RANBP6 RBM24 RGMA RNF152 RSPO2 SCAMP1 SERINC1 SGTB SLC1A2 SLC4A4 SMG7 SOSTDC1 SPTLC3 ST8SIA1 STXBP4 TASP1 TFCP2 TLK2 TMEM39B TRIM24 UNC13C VANGL1 WAC XPO4 ZBTB4 ZEB1 ZMYM2 ZNF512B

Column: JCMM-24-10027-s003.docx-0-ABHD13
Caption: shown in Table 2. The predicted target genes of miR‐27a‐5p were presented in Table **S2**  Table S2  Click here for additional data file
Genes (95): ADCY6 AKT3 ANTXR2 APPBP2 ARID4A ASF1A ATP9A BCL2 BPTF BTN2A1 CA8 CCDC71L CDC42BPA CEP162 CEP170 CLIP3 COL12A1 CREM CTNNB1 DCP2 DENND10 DGKB DNAJB12 DR1 EI24 ELOVL5 ERF EXOC8 FBXO45 FN1 FXR1 GFPT2 GNG4 GRIK2 HBP1 HLF HSPH1 INO80 ITPKB KCNC1 KLHL42 LDB1 LMBR1 LY75 MAPK1 MBTD1 MED22 MFN1 MORC3 MTSS1 NANOS1 NETO1 NHLRC3 NOX1 OSR2 PALM2AKAP2 PAX8 PCDHA4 PCNX2 PEX6 PLCE1 PON2 PRDM1 PRR16 PTPN11 RAB3IP RAP2A RBM33 RGS4 RNF214 RTKN2 SCN8A SERINC1 SH2B3 SLC23A2 SLC8A1 SMURF2 SOX1 SREK1 ST8SIA4 SUCO TBC1D25 TFDP1 TLL2 TMEM50B TRIM25 TTLL7 UPF3B VAV3 WBP1L XRCC5 ZBTB41 ZFP36L2 ZMYM4 ZNF544

Column: JCMM-24-10027-s003.docx-0-ABHD13_1
Caption: shown in Table 2. The predicted target genes of miR‐27a‐5p were presented in Table **S2**  Table S2  Click here for additional data file
Genes (95): ADCY6 AKT3 ANTXR2 APPBP2 ARID4A ASF1A ATP9A BCL2 BPTF BTN2A1 CA8 CCDC71L CDC42BPA CEP162 CEP170 CLIP3 COL12A1 CREM CTNNB1 DCP2 DENND10 DGKB DNAJB12 DR1 EI24 ELOVL5 ERF EXOC8 FBXO45 FN1 FXR1 GFPT2 GNG4 GRIK2 HBP1 HLF HSPH1 INO80 ITPKB KCNC1 KLHL42 LDB1 LMBR1 LY75 MAPK1 MBTD1 MED22 MFN1 MORC3 MTSS1 NANOS1 NETO1 NHLRC3 NOX1 OSR2 PALM2AKAP2 PAX8 PCDHA4 PCNX2 PEX6 PLCE1 PON2 PRDM1 PRR16 PTPN11 RAB3IP RAP2A RBM33 RGS4 RNF214 RTKN2 SCN8A SERPINB3 SH2D3C SLC25A53 SLCO5A1 SNN SOX5 SRGAP2 STAT3 SUMO1 TBK1 TGFBR2 TM2D2 TMTC2 TRIM67 TUSC3 USP2 VCL WDFY3 XYLT1 ZBTB44 ZFP91 ZNF106 ZNF608

Column: JCMM-24-10027-s003.docx-0-ABLIM1
Caption: shown in Table 2. The predicted target genes of miR‐27a‐5p were presented in Table **S2**  Table S2  Click here for additional data file
Genes (94): ADCY9 AMD1 AP1G1 AQP4 ARL3 ASH2L ATXN3 BCO2 BRD1 BTN2A2 CAB39 CCDC81 CDC5L CEPT1 CERT1 CRKL CTR9 DCUN1D3 DNAJB4 DSC3 EID1 ELAPOR1 ELOVL6 ERG EYA4 FBXO8 FOXG1 FZD5 GFRA1 GNL3L GRIK3 HDAC4 HMGN2 IBA57 INPP5B ITPR2 KCND3 KMT2A LDLRAP1 LMNB1 LYRM2 MAPK6 MCM10 MED29 MFSD8 MOSPD1 MTX3 NAP1L5 NETO2 NHS NPM1 OTUD3 PANK1 PBOV1 PCDHA5 PCYT1A PHF21A PLCL1 POSTN PRDM16 PRRX2 PTPRB RAB43 RASA3 RBM39 RGS7BP RNF38 RTN4 SCP2 SERPINB3 SH2D3C SLC25A53 SLCO5A1 SNN SOX5 SRGAP2 STAT3 SUMO1 TBK1 TENT5A TGFBR2 TM2D2 TMTC2 TRIM67 TUSC3 USP2 UTP25 VCL WDFY3 XYLT1 ZBTB44 ZFP91 ZNF106 ZNF608

Column: JCMM-24-10027-s003.docx-0-ABTB2
Caption: shown in Table 2. The predicted target genes of miR‐27a‐5p were presented in Table **S2**  Table S2  Click here for additional data file
Genes (94): ADD1 AMMECR1 APBA2 ARC ARL5B ATXN7L1 BDNF BRD4 BUB3 CACNA1C CCND3 CDCP1 CHD5 CLOCK COL9A1 CRTC1 CYFIP2 DCX DIP2C DNAJB5 DUSP3 EIF1AX ELAPOR2 EMC8 ERGIC2 F13A1 FAM53C FBXW11 FOXN1 G3BP1 GJA3 GPATCH2 GRIN2B HDHD2 HNF1B IBTK INTS6 ITSN1 KCNJ16 KPNA4 LEF1 LPGAT1 LYRM4 MAPKBP1 MCU MEF2D MPPED2 MXI1 NAPA NEUROD6 NIN NPTX1 OTUD7A PANK4 PCDH1 PCDHA6 PDE3A PHF8 PLEKHA6 PPIL4 PRIMA1 PRX PTPRF RAB6A RASEF RBM8A RIMS4 RIOX2 RNF44 RTTN SCYL3 SERPINB3 SH3KBP1 SLC2A1 SLITRK1 SNX12 SP1 SRGAP3 STIM2 SYNJ1 TBL1XR1 TGIF1 TMCC1 TNPO1 TRMT5 UAP1 USP21 VEGFC WDR26 YWHAB ZC3H15 ZFX ZNF281 ZNF621

Column: JCMM-24-10027-s003.docx-0-ABTB2_1
Caption: shown in Table 2. The predicted target genes of miR‐27a‐5p were presented in Table **S2**  Table S2  Click here for additional data file
Genes (94): ADD1 AMMECR1 APBA2 ARC ARL5B ATXN7L1 BDNF BRD4 BUB3 CACNA1C CCND3 CDCP1 CHD5 CLOCK COL9A1 CRTC1 CYFIP2 DCX DIP2C DNAJB5 DUSP3 EIF1AX ELAPOR2 EMC8 ERGIC2 F13A1 FAM53C FBXW11 FOXN1 G3BP1 GJA3 GPATCH2 GRIN2B HDHD2 HNF1B IBTK INTS6 ITSN1 KCNJ16 KPNA4 LEF1 LPGAT1 LYRM4 MAPKBP1 MCU MEF2D MPPED2 MXI1 NAPA NEUROD6 NIN NPTX1 OTUD7A PANK4 PCDH1 PCDHA6 PDE3A PHF8 PLEKHA6 PPIL4 PRIMA1 PRX PTPRF RAB6A RASEF RBM8A RIMS4 RIOX2 RNF44 RTTN SCYL3 SERPINB4 SHANK2 SLC2A8 SLITRK2 SNX27 SP2 SRR STK39 SYPL1 TBPL1 THNSL1 TMCC3 TNPO3 TSHZ3 UBE2D3 USP31 VEZF1 WDR48 YWHAQ ZCCHC24 ZFYVE1 ZNF3 ZNF623

Column: JCMM-24-10027-s003.docx-0-ACVR2A
Caption: shown in Table 2. The predicted target genes of miR‐27a‐5p were presented in Table **S2**  Table S2  Click here for additional data file
Genes (95): AEN AMMECR1L APBB2 ARF3 ARMC8 ATG4B AXIN2 BEND4 BRINP2 CACNA1I CCNJ CDK19 CHD7 CNBP COL9A3 CSMD2 CYP7B1 DDAH1 DLG2 DNAJC16 DYNC1LI2 EIF5 ELOA EMSY ENPEP ERLIN1 FADS1 FBLN1 FBXW2 FOXN3 GAB2 GK GPR158 GRM4 HECW1 HOXB13 ICA1L INTS7 JMJD1C KCNK1 KIAA1958 KPNA6 LHFPL4 LPP LZTFL1 MAPRE2 MDGA1 MEIS1 MIXL1 MRGBP MYO1E NAV3 NF2 NIPAL2 NR2F2 OTUD7B PAPPA PCDH17 PCDHA7 PDE4D PHLDB1 PLEKHM1 PPM1A PRKAB2 PSAT1 PTGR3 PTPRJ RAB6C RASGRP1 RBMS3 RMND5B RPS24 RUNX1 SDCBP SESN1 SHB SLC31A1 SMAD2 SOBP SP6 SRSF1 STK4 SYT7 THRB TMEM106B TNR TSPAN14 UBE2N USP47 VGLL2 WDR89 ZCCHC8 ZHX1 ZNF326 ZNF652
